Paper: PMC11557213
Gene lists read by software from the paper's tables and supplementary files (Rummagene). Names were converted to human gene symbols, whatever the organism studied; row order is not kept.

Column: AN20758251-16-03-038.nxml-Table_1-mRNA
Genes (21): ARID1A ARL4C ASCC1 CISD1 CREB3L4 CRISPLD1 DDX18 ELN FKBP9 GRPEL2 MCM4 MCM6 PINK1 PLAT PSMB2 QNG1 RANBP3L ST3GAL6 TMEM229A ZCCHC17 ZNF12
